Paper: PMC7777292
Gene lists read by software from the paper's tables and supplementary files (Rummagene). Names were converted to human gene symbols, whatever the organism studied; row order is not kept.

Column: 12864_2020_7350_MOESM2_ESM.docx-0-Gene
Caption: the condition of a recessive inheritance. Then we searched for candidate genes (Additional file **2**)  Additional file 2: Table S2. Candidate genes for frontonasal dysplasia (FND), arhinencephaly, holoprosencephaly and cyclopia in mammalian animals according to NCBI. The bovine orthologues gene were presented with the chromosomal position according to UMD3.1. The candidate gene ZIC2 which was filtered out of whole genome sequencing data is in bold
Genes (37): ALX1, ALX3, ALX4, APOB, APOE, CDON, CNOT1, DHCR7, DISP1, DLL1, ESR1, FBXW11, FGF8, FGFR1, FOXH1, GAS1, GLI2, KMT2D, NODAL, NOG, NOTCH1, PPP1R12A, PRRX1, PTCH1, RAD21, SHH, SIX2, SIX3, SMC1A, SMC3, STAG2, STIL, TGIF1, TRAPPC10, TWSG1, ZIC2, ZIC4

Column: 12864_2020_7350_MOESM2_ESM.docx-0-Bovine_gene
Genes (44): ALX1, ALX3, ALX4, APOB, APOE, BMP4, BOC, CDON, CNOT1, DHCR7, DISP1, DLL1, EGFR, ESR1, FBXW11, FGF8, FGFR1, FOXH1, GAS1, GBX2, GLI2, GLI3, KMT2D, NODAL, NOG, NOTCH1, PAX6, PPP1R12A, PRRX1, RAD21, RFX4, SHH, SIX2, SIX3, SMC1A, SMC3, STAG2, STIL, TGIF1, TRAPPC10, TWSG1, ZIC1, ZIC2, ZIC4
